Paper: PMC3070260
Gene lists read by software from the paper's tables and supplementary files (Rummagene). Names were converted to human gene symbols, whatever the organism studied; row order is not kept.

Column: JBB2011-792362.nxml--Syndrome
Caption: include histone acetylation and gene silencing mediated by small noncoding RNA (microRNA or miRNA). **Table 4**  Epigenetic alterations in colorectal cancerAPCMGMTCDKN2A/P14HLTFhMLH1, hMLH2CDKN2A/P16CDH13UNC5CDCCCOX2HACE 1RASSF1ARUNX3SOCS1CHFRADAM23DLEC1SERF1MYODP15P73WT1Cyclin A1MINTRAR-bCDH5RGC-32miRNA124amiR-34b/c, miR-9-1, miR-129-2 and R-137miR-21miR-143miR135miR-34a
Genes (6): STK11, AFAP1, LIAS, SGSM3, FAP, CS

Column: JBB2011-792362.nxml--Comment
Genes (7): GSTT1, GSTM1, APC, MTHFR, IGF1, MTR, SMAD7

Column: JBB2011-792362.nxml--Genes_involved_in_CRC
Genes (20): APC, MYOD1, RGCC, RUNX3, ADAM23, CHFR, DCC, RASSF1, TP73, CDH13, SERF1A, HLTF, WT1, MGMT, DLEC1, SOCS1, CDH5, MT-CO2, UNC5C, SPEN
